Paper: PMC6989446
Source: Rummagene, which extracts columns of genes from supplementary tables. Genes are given as human symbols even where the study used another organism, and not in the table's order.

Column: 401_2019_Article_2088.nxml--MAPK_alteration
Genes (5): KRAS, FGFR1, BRAF, NTRK2, NF1
